Paper: PMC2835996
Source: Rummagene, which extracts columns of genes from supplementary tables. Genes are given as human symbols even where the study used another organism, and not in the table's order.

Column: 1758-907X-1-6.nxml--Target_onco_tumor_suppressor_genes
Caption: shown in Figure 2 have common target onco/tumor suppressor genes. As shown in Table **4**  Predicted common target onco/tumor suppressor genes involved in four types of cancerAPCEP300DNMT1MSH3RB1HOXB4RECKETV1SYT7EGR1PTENMCL1STAT3
Genes (13): EP300, MSH3, SYT7, HOXB4, PTEN, DNMT1, RECK, RB1, EGR1, STAT3, ETV1, MCL1, APC
